Gene lists read by software from the paper's tables and supplementary files (Rummagene). Names were converted to human gene symbols, whatever the organism studied; row order is not kept.

Genes (8): CD209, CTLA4, IFNL3, IL10, TLR2, TLR3, TLR9, TNF
Column: 41598_2022_Article_15406.nxml--Gene
Caption: immune responses on the risk of BKPyV viremia in KT recipients, we have analyzed **1**  Description of the selected candidate SNPs for the present studyCTLA4rs231775TLR2TLR3TLR9rs352139CD209rs4804803IFNL3rs8099917TNFIL10rs1878672

Paper: PMC9255529
